Paper: PMC4965859
Gene lists read by software from the paper's tables and supplementary files (Rummagene). Names were converted to human gene symbols, whatever the organism studied; row order is not kept.

Column: srep30742.nxml--Molecular_Diagnosis
Caption: biopsies were obtained from an additional 34 individuals, ranging from 17–86 years of age (**Table 4**)  Patient-specific skin biopsies obtained and cultured under cGMP conditions using in house developed xeno-free fibroblast culture media (IxMedia)MAKCFH, ARMS2USH2ABBS1PCDH21RDH12RHORPGRIP1CERKLRPGRSLC26A4CHMPRPF8NMNAT1CLN3CEP290USH1CPCDH15
Genes (17): BBS1, CDHR1, CEP290, CERKL, CHM, CLN3, MAK, NMNAT1, PCDH15, PRPF8, RDH12, RHO, RPGR, RPGRIP1, SLC26A4, USH1C, USH2A
